Paper: PMC6921370
Source: Rummagene, which extracts columns of genes from supplementary tables. Genes are given as human symbols even where the study used another organism, and not in the table's order.

Column: mmc7.docx-0-GeneName
Genes (28): JARID2, DHX33, ARHGAP33, NISCH, DPM1, PLEKHG6, MLXIPL, LRRC23, PLXND1, FKBP4, CRLF1, ELAC2, IL32, SPATA20, USH1C, HECW1, PSMB1, GCLC, YBX2, NOX1, OSBPL7, GIPR, NCAPD2, ATOSB, REV3L, IDS, AP2B1, CROT

Column: mmc7.docx-1-Table_4a_continued
Genes (30): SYT7, CLK1, MATR3, KPNA6, PHF23, ATP6V1H, HMGB3, MFAP3, PARP3, ANK1, NCDN, PSMC4, PLAUR, LARS2, FUT8, AIFM2, CYP24A1, TTC19, CP, ADSS2, VCAN, PRKCH, GRAMD1B, ABCC2, FLT4, ZCCHC8, IFNGR1, NR2E3, PNPLA6, XYLT2

Column: mmc7.docx-2-Table_4a_continued
Genes (30): CCAR1, TP53BP1, VPS13D, ENTPD2, TBXAS1, NEO1, SLK, ERBB3, FSTL4, TNK2, ZC3H11A, POLR1A, UNKL, USP28, ELOVL1, FAM168A, CCN5, MYLK, CYB5R4, HOMER3, HIPK2, NCKAP1, ZFR, SLC12A2, PIGV, SEC61A1, MRPS35, RRM2B, CYFIP2, FGFR3

Column: mmc7.docx-3-Table_4a_continued
Genes (30): TEAD2, PLA2G10, HSD17B10, PTGS2, TIGAR, ZNF532, TFRC, MAP4K4, TULP3, LXN, ZNF638, TRAF4, CDH17, SDK2, CEACAM1, ST6GALNAC1, TNS1, FAM76B, FGFR1, CYBRD1, ADD2, PVR, MAPK6, SPTB, NOTCH3, ADAM11, SMC1A, DGCR2, NDE1, BCL3

Column: mmc7.docx-4-Table_4a_continued
Genes (30): WNT11, SF3B2, TRIP6, AKR1B1, RAB10, B4GALT1, NFE2L1, METTL2A, FKBP1A, EPB41L1, POMGNT1, RPLP0, TRAF5, SMOX, SESN1, TPX2, RPS5, TESC, RPL6, NID2, GEMIN5, AGBL5, TXLNA, OAS1, FAM234B, SLC23A2, PGM1, EPDR1, SH3BP2, FTL

Column: mmc7.docx-5-Table_4a_continued
Genes (30): HNRNPC, MAST3, TNRC6A, LGALS1, NAT14, TRPM7, AARS1, SEMA4G, PDGFB, ARCN1, FKBP5, LTBP4, CRKL, CBX5, EFNA2, GADD45B, ZBTB25, ITPR3, NRP1, CHGB, RPL3, RHBDD3, ICAM1, PPM1F, EP300, PLEKHG2, SGSM3, DAAM1, CARD10, MAPK1

Column: mmc7.docx-6-Table_4a_continued
Genes (30): ZNF629, VAC14, FGD1, CRYM, RIMS4, SALL4, PRPF6, MYBL2, HSF4, PORCN, GID8, SLC52A3, E2F1, NFKBIA, CSNK2A1, SLCO4A1, KLHL4, LPIN2, HAS3, KPNA3, MAPK3, NINL, PPP1R16B, BIRC7, RP2, ZMYND8, SEC23A, FA2H, NFAT5, CDK16

Column: mmc7.docx-7-Table_4a_continued
Genes (29): KDELR1, DNAJA3, POP1, ARHGEF18, ZNF106, RPS19, CEACAM5, CSK, RHOV, LIN7B, SCN1B, UBFD1, VRK3, ZC3HAV1, RPAP1, PLEKHJ1, CD37, CEMIP, TFPI2, AVL9, DOT1L, GFUS, PPP1R37, PYCR3, BCKDK, CAV1, BNIP3L, FSD1, PON3

Column: mmc7.docx-8-Table_4a_continued
Genes (29): MET, GLRX3, ZFAND5, MEST, TESK1, TMEM245, CUEDC2, PTGR1, CLIP2, CA9, CYP3A5, FKTN, HOXB6, PFN1, SH3PXD2A, AGFG2, BAG1, UBE2S, ZMIZ1, MAP3K8, RPL28, MLLT6, RPL19, PNPO, TSPAN13, MEGF9, FKBP14, CORO2A, LIMK1

Column: mmc7.docx-9-Table_4a_continued
Genes (29): CYTH1, ASIC1, COL12A1, HIPK3, CCL2, BIRC2, ATG2A, C12orf57, RASAL1, KAT2A, UGDH, UPK2, DUSP16, COL1A1, SUPT6H, LRRC59, PRKAB1, ALDOC, ASIC2, ENO2, TIMELESS, ATP5F1B, STX2, WSB1, HTATIP2, PMP22, GALNT18, NDUFS8, CPE

Column: mmc7.docx-10-Table_4a_continued
Genes (30): HMGCS1, VEGFA, ID2, ARB2A, TP53I3, NUCLEOLIN, NCOA7, HEMK1, PTP4A1, EIF4G1, RPS15, KPNA1, SNX17, LOX, PDE8B, PRKAR2A, PHF1, SEC24A, CLIP4, ABTB1, IFT57, PFKFB4, EEF1B2, TFCP2L1, GOLPH3, GRB14, CCNG1, HYAL1, CPEB4, FN1

Column: mmc7.docx-11-Table_4a_continued
Genes (30): PLAGL1, CCN2, LEPR, TNFAIP3, GADD45A, RHOU, FBXO2, ODC1, RAB29, OLFML3, SLC25A12, CD46, PIK3R3, ERRFI1, PPP1R8, RARRES1, F3, ANKRD13C, MRPL37, AAK1, GRIN3B, AKT3, FOXO3, RAB3GAP2, ARHGEF2, SFPQ, SRSF7, KIF21B, RPL22, RXYLT1

Column: mmc7.docx-12-Table_4a_continued
Genes (30): WIPF3, PLAU, B4GALT4, AVPI1, LPGAT1, NR4A1, KDSR, ITIH5, ECHDC2, RDH10, IFT43, EGR1, TRIM25, MXI1, TRIM32, SMU1, ADGRB2, EPCAM, DUSP1, DENND10, ZMIZ2, DNAJC15, HOXB5, APAF1, LTBP2, GDA, KIAA1191, RNF11, RPL5, PILRB

Column: mmc7.docx-13-Table_4a_continued
Genes (30): ID1, TMEM74B, TRIP10, TMX4, HNRNPH2, RNF114, HNRNPR, STX16, OPA3, PPCS, THRA, CCR7, ABCC4, MRPS7, PRDX5, BMP4, NCOA5, IFI6, FLRT3, KLHDC3, SH2D3A, AHNAK, TM9SF2, EML2, BECN1, HSPA2, RPL23, GGA3, MT2A, C3

Column: mmc7.docx-14-Table_4a_continued
Genes (28): SLC44A2, HERC2, ATP5IF1, ASS1, NECTIN2, CDKN2D, AAMP, VGF, COX7C, GNL3L, EGLN3, SESN2, VIL1, QRSL1, PLXNA3, ARHGEF16, CLIP1, IRF5, SAT1, COL5A1, RNF112, KLHDC10, PXDN, GAL3ST1, PNKD, SPCS3, DOCK4, UNC13A

Column: mmc7.docx-15-Table_4a_continued
Genes (29): MTSS2, SLC6A6, MGAT1, MPRIP, NMUR2, MAP1B, DCAF8, CHSY1, RPL27, LGR6, PCNA, C1QTNF6, RAP1GAP2, ZSWIM4, AAR2, ANKEF1, GCH1, RFTN1, LARGE1, SYNE1, AOC3, TOP2A, CEP20, EDA2R, MORC4, REEP2, NUP210, PEX11B, RHPN2

Column: mmc7.docx-16-Table_4a_continued
Genes (30): LRP4, CARS2, ATP13A3, PAN2, SERPINE2, BICDL1, POM121C, NAT10, REPS1, RPS15A, MICAL2, NT5E, SEMA4F, RTL8C, CD63, PKIB, CEMIP2, BTG1, TBX3, SLC38A2, CPM, DOCK10, MAP7, NAV1, MDFIC, DDB2, KCTD1, ABCB10, SYT6, EHF

Column: mmc7.docx-17-Table_4a_continued
Genes (30): ALDH1B1, DCTN3, IER3, EDAR, RPS6, TCF19, IGF2BP3, FLOT1, PAQR5, ZFHX2, KIF12, THAP12, TNS3, HMGA1, CCM2, RPL35, RMDN3, BUD13, ARRB1, CREBZF, EIF4E2, SMPD4, YAP1, RSL24D1, TOR1B, DPM2, PRPF4, ISCU, THBS1, CTDSPL2

Column: mmc7.docx-18-Table_4a_continued
Genes (29): TMTC3, ULK3, FURIN, PIF1, GLYR1, CCNG2, CDH24, TSPAN3, SLC7A1, GABARAPL1, MYPN, SCARB2, ANKRD52, CMTM3, MYOF, NDUFB10, FGD4, MAPK8IP3, MYOCD, GID4, KIF11, PREPL, LMBR1L, TARBP2, PDE5A, ZFHX3, VAMP1, SEC31A, VPS33A

Column: mmc7.docx-19-Table_4a_continued
Genes (29): IFITM3, KSR1, RPS11, SELENBP1, AFG3L2, RPS8, SLC16A3, TMC6, ADAMTSL4, RPL13A, MAPK4, EMP3, IL22RA1, TTYH2, RPL11, ITGA10, CCN1, RAB40B, IGSF3, TRPM2, GRB7, ATP1B1, ARRB2, NT5C3B, DPP9, IGFBP4, RFX5, TMEM91, KIF2C

Column: mmc7.docx-20-Table_4a_continued
Genes (30): NICN1, SOX13, FAM193B, RNF217, ATP8B2, HCN3, HHIPL2, RUBCN, DDIT4L, IGFBP1, COPS7B, ABCA12, TPM3, SLC39A1, SLC25A37, PPFIA4, IGFBP3, RSPO3, SLC16A2, RPS27A, TMEM47, USP53, RPL10, RPS3A, IQSEC1, N4BP3, OGT, TNIP1, RNF44, MANF

Column: mmc7.docx-21-Table_4a_continued
Genes (30): STOM, RASSF3, CAPN5, DST, PLOD2, RGS20, AKR1C2, RPIA, SACK1A, CMIP, SLC7A11, RANBP2, POLE3, DCP1B, LCN2, RPL7A, BMP6, GLB1L2, SEC24D, HYOU1, P4HA3, CACNA1B, MTDH, ABTB3, CARHSP1, PLBD2, CHMP7, NR4A2, PTS, QTRT2

Column: mmc7.docx-22-Table_4a_continued
Genes (30): EEF1A1, TRIM74, NECAP2, CARNMT1, FZD7, TRIP12, NATD1, WIPI2, CACNA2D1, CD109, TSPAN33, SLC7A7, TATDN2, TMEM268, PXYLP1, FAM81A, KCNJ16, MSI2, KCNMA1, CLDN12, ETS2, PPP1R9A, HK1, H2BC5, MRAS, LONRF1, WASF2, GDPD5, XPC, CACNA1D

Column: mmc7.docx-23-Table_4a_continued
Genes (29): SLC25A44, ELK4, YDJC, ENTREP3, SIM2, AP2M1, MRNIP, SSU72, B4GALT3, EFCAB14, PIP, FDPS, NBEAL2, MIS18A, C1R, CYB5R1, FBXO27, MGAT4B, RUSC1, THEM4, CDC42SE2, GPATCH4, PPP1R16A, BTG2, STC1, SPTBN4, NPHS1, PCYT1A, AGPAT3

Column: mmc7.docx-24-Table_4a_continued
Genes (29): RPS6KA4, CCNYL1, PRKAA2, CAMK2N1, DCAF16, RPL29, CLDN1, SLC16A14, RYK, CAPN2, TGFBR2, FDXR, LRP5, INHBB, NOSTRIN, TM4SF18, ITGA5, RPRD2, SGPP2, SLC25A45, RPL9, VANGL2, ELF3, PLPP3, ACOX1, GRIN2C, PDZK1IP1, LRRC58, MXRA8

Column: mmc7.docx-25-Table_4a_continued
Genes (30): PGAP4, AKR1E2, KCNK5, CLDN2, METTL2B, SPTSSA, HEYL, RPS14, INTS1, CDCP1, OTUD4, TMEM41A, INPPL1, GALNT10, PDZD8, DACT2, STARD4, CASP3, ITGA2, ZNF704, MYORG, SLC25A46, NSD1, F2RL1, RHOBTB3, QSOX2, TMEM184A, YWHAZ, SLC4A2, PRDX3

Column: mmc7.docx-26-Table_4a_continued
Genes (30): DIS3L, TSC22D4, CORO6, WBP1L, SERPINB7, CCDC68, NYAP1, RPL13, TERF2IP, NNMT, PHB1, SLFN5, RAB8B, RRAD, FBN1, MESP1, RPL27A, SPINT1, EEIG1, FBXO22, ANPEP, WEE1, BTNL9, GHITM, COXFA4L3, PROSER3, TC2N, NEMP1, RIMKLB, NFKBID

Column: mmc7.docx-27-Table_4a_continued
Genes (30): EFNA1, FTH1, IGFBP6, ZBTB5, CXCL8, RNF187, PCSK9, UBE2V2, TNXB, LENG8, ATOH8, TM4SF20, NR0B1, RAB3B, SETD5, BDKRB2, ASMTL, MECP2, TBC1D10B, ATXN2L, DDIT4, TMEM208, ATG16L2, DDX19A, MAP4K2, PDHB, HID1, PCMTD1, TSR1, SLC49A3

Column: mmc7.docx-28-Table_4a_continued
Genes (30): TTLL6, FBXL14, SLC30A1, STAT2, PFKFB3, AVEN, RRM2, SERPINB9, FGB, HINT1, ALCAM, SLFNL1, NETO2, ADORA2B, CST1, TMED10, TM4SF4, SPSB1, CKAP2L, ELOVL6, TSNARE1, FGG, CDCA4, HARS1, TM4SF1, RPS7, USP32, KRT15, TRIAP1, RAC3

Column: mmc7.docx-29-Table_4a_continued
Genes (27): TP53I11, GPR160, ERCC4, FBXW10, GLRX, CTDSP2, PHLDA3, ID4, IP6K1, COPS9, ADCY6, DCP2, SLC29A2, P2RY2, CES2, MYEOV, SLC35E3, SFN, MUC13, CBX2, PSMD1, FOSL1, LRRC20, ARNT2, RMI2, DOK7, ARL4D

Column: mmc7.docx-30-Table_4a_continued
Genes (29): RPLP2, MCFD2, RPS27, ZFAND2A, ULK1, SERTAD2, POLR2A, MAPK15, CDH4, HES7, WSCD1, TCIM, OXTR, KCTD12, TNFSF15, TRIML2, PACS2, ALS2CL, SEPHS2, LMNB2, CTC1, GCC1, TMEM94, TIMM22, MAGED1, TMEM107, ACER2, LPCAT4, MIGA1

Column: mmc7.docx-31-Table_4a_continued
Genes (28): GPR132, TBC1D3F, SPACA6, MTA1, SCFD2, ALYREF, DDX28, CCDC87, OAF, SPATA32, IFITM2, TSPYL2, PCDH9, FOXO4, KMT5A, ADSS1, C1S, BRI3BP, NAA38, RPS27L, CEND1, PLCXD3, ARHGEF37, SLITRK6, PRMT3, UBALD2, ZNRF3, WDR27

Column: mmc7.docx-32-Table_4a_continued
Genes (29): PAGR1, PLSCR1, ZC3H6, MAPK11, CCDC137, CDK10, AHNAK2, KCNJ11, SAMD11, PTMA, WNT7B, IL3RA, ATP6V0A2, BCAM, PRKAR1B, S100A3, ENTPD5, ANKFY1, H1-2, FANCA, KLHL17, KANK3, ZP3, SERPINA5, NF2, CEACAM19, ANKRD46, TLCD2, AIDA

Column: mmc7.docx-33-Table_4a_continued
Genes (28): SRC, NELFB, MYO5A, DNM3, SIRPA, SLC25A29, SERPINA3, RPS4X, DYNC1H1, DDI2, GM2A, ARRDC1, MVB12B, CD55, DMBX1, GRK6, AMZ2, ENTPD7, SPATS2L, DDRGK1, HTT, INKA2, KANK2, RPL12, CFD, MAN1A2, DAPK1, BLOC1S2

Column: mmc7.docx-34-Table_4a_continued
Genes (29): MT-ND4, ASPH, MAFK, PPP1R10, MDM4, SFT2D1, MT-ND6, NPY4R, PHACTR4, TXNRD1, SFMBT2, FOXO6, C6orf136, PBX2, GFPT1, POU5F1, MT-CO3, EPS8L3, MT-ND5, HLA-C, MT-CO1, SLC34A3, IFT54, DENND4B, CTR9, DCAF12, ZNF511, PIM3, TMEM184B

Column: mmc7.docx-35-Table_4a_continued
Genes (23): ZNF783, CCNL2, DENND6B, ADM5, SLC48A1, VDAC1, MT-ND4L, TECPR1, CSNK1E, GABBR1, FASTKD5, SIPA1, NEURL1B, SLC26A6, CCDC85C, CLIC1, TTLL3, MXD3, NBPF1, TRIM31, NCKIPSD, RACK1, TRIM16
